Gene lists read by software from the paper's tables and supplementary files (Rummagene). Names were converted to human gene symbols, whatever the organism studied; row order is not kept.

Genes (20): TLR1, MBL2, IL6, SOD3, GSTM1, NAMPT, SERPINE1, TNF, CXCL8, IL10, NFKBIA, VEGFA, NFKB1, ACE, NQO1, MIF, MYLK, EGF, SFTPB, PLAU
Column: v1.xml-Table_1-Symbol

Paper: PMC2801141
